Source: Rummagene, which extracts columns of genes from supplementary tables. Genes are given as human symbols even where the study used another organism, and not in the table's order.

Genes (9): MICOS13, IMMT, MTX1, TOMM20L, MICOS10, APOO, TOMM6, CHCHD3, MTX3
Column: jcav16p2401s1.pdf-5-NODE_2

Paper: PMC12036103
